Paper: PMC8430209
Gene lists read by software from the paper's tables and supplementary files (Rummagene). Names were converted to human gene symbols, whatever the organism studied; row order is not kept.

Column: fimmu-12-722489.nxml--Analyte_pg_ml
Caption: inflammatory response for all but C5a (Kruskal Wallis with Dunn’s post hoc test, p<0.05) (**Table 6**)  Day 5 blood analyte concentrations for preterm infants exposed to histologic chorioamnionitis compared to those not exposedMIR+ FIR- (13)BDNFC3C5aC9CRPIL-1βIL-6IL-8IL-18MCP-1MIP-1βMMP-9RANTESTNF-α
Genes (5): C5, CCL5, CRP, IL18, IL6
